Paper: PMC6458313
Source: Rummagene, which extracts columns of genes from supplementary tables. Genes are given as human symbols even where the study used another organism, and not in the table's order.

Column: Table_2.XLSX-Supplementary_Table_2-Gene
Caption: this patient cohort was 60 (range 26–116) with equivalent gender representation (53% female/47% male; **Supplementary Table 1**)  Click here for additional data file
Genes (31): EGFR, FBXW7, CCNE1, TP53, NF1, CDK4, IDH1, BRCA1, RET, AR, CCND2, PIK3CA, CDKN2A, ARID1A, NFE2L2, ERBB2, SMAD4, PDGFRA, KIT, CDK6, MET, RAF1, RB1, HRAS, MYC, FGFR1, TERT, BRAF, KRAS, CTNNB1, APC
